Gene lists read by software from the paper's tables and supplementary files (Rummagene). Names were converted to human gene symbols, whatever the organism studied; row order is not kept.

Genes (175): GNAI2, SORT1, AP2A2, RCN2, STX6, ATP1A2, RPL18, ATP2B1, NPTN, TUBB, SV2A, REEP2, HSPA8, RTN4, EMD, RAB10, ACTB, VMA21, CDIPT, RPL7, TARDBP, VDAC3, GPM6A, DAD1, SLC17A6, HSP90B1, CCAR1, TMX2, TUBB2A, GRIA1, ACSL6, P2RY12, SLC6A17, HACD3, VAMP2, FKBP8, VAMP1, PLP1, PRKCG, RTN3, CALM1, CNP, SFPQ, SLC12A5, RAB39B, REEP5, ARL8A, TUBA1A, ATP6V0A1, LRP1, PDIA3, SYNGR1, SCAMP3, RAB7A, SCAMP2, GRK3, RPLP0, INA, RAB8A, RAB3A, RAB3B, RAB1A, GNAQ, GDPD1, NCEH1, MAL2, EEF1A1, PRSS1, DDOST, ATP6V1B2, DNM1, TFRC, ATL1, ATP1B1, ATP2B2, RAB11B, ERGIC1, NEGR1, SCAMP1, BSG, ARF6, RAB3C, ATP2B4, HMOX2, APOE, RAB2A, CANX, SRSF3, ATP6V0D1, ATP2B3, GNB2, RAB6A, RTN1, DNAJC13, GNB1, ENDOD1, AK5, GNAI1, SYT2, YWHAZ, CAMK2G, M6PR, RPN1, AP2M1, RAB13, ARL6IP5, STXBP1, GRIA4, H2AZ2, ATP2A2, TUBB4A, ALG2, AP2A1, RAB6B, GAPDH, H4C1, SLC32A1, RAB5A, DNAJC5, CAMK2A, STX12, SNAP25, STX1A, H2AZ1, RPL6, HSPA5, ATP1B2, NCAM1, HNRNPM, RAB18, CYB5R3, ATP8A1, SYNGR3, SYT1, VDAC1, ATP1A1, RPL4, PLLP, GDE1, POR, STX1B, ABHD6, NSF, THY1, U2AF1, SLC17A7, VAPB, CALR, SV2B, TUBA4A, PFKM, PGRMC1, TUBB4B, STX7, GNAO1, UBB, RAB15, TMEM33, CAMK2B, GRIA2, RAB14, CLTC, SEC22B, ATP6V1A, SACM1L, RAB35, EMC9, ATP1A3, H2AC4, RAB8B, ERLIN2, PRAF2, RAB1B, ATP1B3, RPL35A
Column: fnmol-14-754631.nxml--Gene_name
Caption: with 39, 23, and 21 hits, respectively. Among the top proteins enriched in ACVs (**Table 1**)  Protein ontology of proteins in ACVs identified with LC–MS/MS using gene ontology resourceAMPAR subunitGRIA1GRIA2GRIA4Calcium sensorSYT1SYT2Cell adhesionBSGNCAM1NEGR1NPTNTHY1Channel/transporterATP1A1ATP1A2ATP1A3ATP1B1ATP1B2ATP1B3ATP2A2ATP2B1ATP2B2ATP2B3ATP2B4ATP6V0A1ATP6V0D1ATP6V1AATP6V1B2ATP8A1SLC12A5SLC17A6SLC17A7SLC32A1SLC6A17VDAC1VDAC3CytosolicABHD6ACSL6ACTBADRBK2AK5ALG2AP2A1AP2A2AP2M1APOEARF6CALM1CAMK2ACAMK2BCAMK2GCLTCCNPCYB5R3DAD1DNM1GAPDHGDE1GDPD1HMOX2INANCEH1NSFPFKMPORPRKCGPTPLAD1TUBA1ATUBA4ATUBB2ATUBB4ATUBB4BTUBB5UBBYWHAZEndoplasmic reticulumATL1CDIPTEMC9ERGIC1ERLIN2RCN2RPN1TMEM33NuclearCCAR1EMDENDOD1H2AFVH2AFZHIST1H2ABHIST1H2BFHIST1H4AHNRNPMSFPQTRP53I11OtherPLP1PRSS1SRSF3TARDBPU2AF1Protein foldingCANXHSP90B1HSPA5HSPA8PDIA3TMX2VMA21RabsRAB1RAB10RAB11BRAB13RAB14RAB15RAB18RAB1ARAB1BRAB2ARAB35RAB39BRAB3ARAB3BRAB3CRAB5ARAB6ARAB6BRAB7ARAB8ARAB8BReceptorGNAI1GNAI2GNAO1GNAQGNB1GNB2LRP1M6PRP2RY12PGRMC1SORT1TFRCRibosomalEEF1A1RPL18RPL35ARPL4RPL6RPL7RPLP0SNARE/SMSNAP25STX12STX1ASTX1BSTX6STX7STXBP1VAMP1VAMP2TraffickingARL8ACALRDNAJC13DNAJC5FKBP8LNPPRAF2REEP2REEP5RTN1RTN3SACM1LSCAMP1SCAMP2SCAMP3SEC22BVAPBTransmembraneARL6IP5DDOSTGPM6AMAL2PLLPRTN4SV2ASV2BSYNGR1SYNGR3SYP1

Paper: PMC8554035
